Paper: PMC5517520 (part 27 of 64)
Source: Rummagene, which extracts columns of genes from supplementary tables. Genes are given as human symbols even where the study used another organism, and not in the table's order.

Column: 41598_2017_5960_MOESM5_ESM.xlsx-Supplementary_Table_5-Unnamed_201
Caption: (PKSP) search to identify novel putative substrates of these kinases. The resulting search produced 1234**5**  Supplementary Table 5
Genes (2158): SLC39A5, ANKRD17, ZNRF3, TBC1D3B, NRIP1, CHST10, ARHGEF11, PIK3R5, MAP4, MGST1, SPEG, CASP8AP2, DTWD2, RAB11FIP4, NLK, GMCL1, HYCC2, AMPH, BNIP3, CRMP1, ABCG1, DCAF17, ANKRD26, HLA-DQA1, ACSL6, ADSL, AMMECR1L, MAU2, TBC1D3L, RFT1, BIVM-ERCC5, KLHDC7B, PARP16, WNK1, INKA2, CCDC158, MYD88, RNPC3, TGFBR3, THBS4, IL18R1, SCCPDH, ASPN, LPXN, STAT1, MCM8, TDRD15, DYRK2, IL12B, STK3, YIPF1, ZNF804B, EMCN, SPATA20, ARHGEF2, REV3L, INPPL1, PDE7B, PANK4, HIRA, FAM114A1, ENOSF1, TTC24, IQSEC3, MCMBP, BICRA, DNAJC13, RNF213, NYX, PCLO, ABCC10, PLK4, AP2B1, STRA6, NPL, NELFA, RSPH10B2, LIPA, AFF1, PARP4, NOTCH1, PIKFYVE, TAP1, IL17RD, SMG8, VPS37A, SLC38A1, HEXD, ALDH7A1, CRX, TCHH, PDE8B, APPL1, PTGER1, MTRF1L, DKK2, EPHA10, MISP3, DNAH1, PCDHGA8, XK, HECTD4, PTX3, SOX15, DNAH5, TRIM25, MCM7, ETS2, CLK1, GANAB, OBSCN, STX12, MUC3A, MINDY1, TNS1, CLEC9A, SUGP1, MEIOSIN, CCDC18, BCAR3, PSD3, SPAG11A, RAG1, OCIAD1, FMNL1, RGS14, FLAD1, C10orf67, CDC42EP1, GLCCI1, KLC2, C18orf63, EPOR, TRAPPC8, SENP1, CAMTA1, PYGB, KLF12, GNL1, RIF1, DNM1L, GABBR1, UNC13B, HEMK2, B4GALNT1, SLC7A1, IGF2R, UBR5, EREG, MTOR, CST3, MTFR1L, SPTLC1, RPGRIP1, PTPRM, CCNB2, ZFYVE26, MAD1L1, L3MBTL3, PLGLB1, FYCO1, LCOR, FAM53C, SETX, ARHGEF33, SLC7A2, SMARCE1, DENND5B, U2AF2, HSD17B12, NUDT6, TAS2R41, RALGAPA2, KAT7, HRNR, GIMAP1-GIMAP5, MARK4, P4HB, CMTM4, PARG, PGM2, CCDC170, MBD3L2, PNLIPRP3, STK25, PHOX2B, PPFIBP2, SMG1, TCF7, SLC22A15, BCOR, TNRC6A, GNPAT, SBNO2, EPHB2, RFX2, COL4A2, VWA3A, CEP68, UBTF, FER, DSC2, USP21, DMRTA1, RAPGEF1, ELFN1, SYNJ1, MAGEA11, ALDH2, MACF1, ARSH, PJA2, HROB, KCNJ8, ARFGEF3, PROSER1, FOXE3, NUBPL, TEPSIN, TCFL5, THOC3, ETAA1, YIPF6, SLC43A2, CATSPER2, NCDN, IKZF5, LYST, GTF3C1, USP24, PRDM1, POMT1, NPR2, PHACTR3, ZBED3, SPATS1, SLC22A23, FMNL3, DYRK1A, NEU3, TRPM2, SLC16A4, IRS1, PPP4R3A, CDC25B, RPL7L1, REEP4, AFG2A, NPRL3, SHROOM4, PCDHA2, RBM27, EIF3A, TBL1XR1, ARHGEF38, NCKAP5, GTSE1, PAK3, NCKAP1L, SNAP91, MRPL37, PTPRZ1, MAP1A, SLC22A16, FSIP2, THRA, ARHGAP11A, PPP2R2C, ABRAXAS1, RP1L1, XPO4, EPHB4, RAI1, NBEAL1, TRPC3, MARK1, GUCA1A, JRKL, PILRB, MUC19, NPAS2, MTCL3, SP100, KIF14, BCL7B, GAL3ST1, LAMA3, RNF182, NAALADL1, ADGRV1, EPHA3, NKX6-1, LRRC8C, ALPK2, ITGAX, ARID1A, FAT1, HCN3, POMGNT2, DEGS1, NSMCE1, USF2, TIRAP, GPR179, STAC2, PRUNE1, TMEM242, NAV3, ARID4B, LRTOMT, CC2D1B, ZHX2, LIG1, CPXM1, PHLDB2, CD248, LRP1, PALM3, MIIP, NFKBIE, ZNRD2, USP8, CFAP97, SLC46A2, CAT, SERF1B, RIC1, HMX1, DVL1, PKHD1L1, HS6ST3, RANBP9, ABCA2, DBF4B, DENND5A, ZNF362, PRP4K, KIAA0319, GLE1, CCDC33, GOLGA8B, PAG1, FAM184A, NUP153, DHRS3, TJP2, ATRX, CACNG8, PAPOLA, FMO2, SP8, DDX55, MAST2, EIF3CL, ADGRE2, ZNF648, LRFN2, C2CD2L, OPRD1, BRSK2, LEMD2, ABHD14A-ACY1, STPG1, NAIP, PKLR, SHKBP1, HES2, NSD3, TEX12, MT-ND5, H2AB2, PPFIA3, ASXL2, CEL, PSD, GGA3, KDM4B, POLB, POM121L2, ZNF483, PCDHGA4, CEP72, SPATA31D4, MRPL40, EML6, MPO, TSEN54, MAP1S, BRD10, ARHGAP26, RSPH10B, TIGD4, ACIN1, EIF2AK1, MTX3, NDP, CFAP126, TENM3, SHROOM3, WEE2, ST3GAL5, ANKHD1-EIF4EBP3, ASIC4, NUP214, TMC2, PCDH19, CCDC15, SLC35B2, RNFT1, PRDM11, DDTL, ZP2, NFRKB, NUP98, TOP2B, CCR6, MUC17, DBX2, DLG1, COPG2, MOB1B, CEP295, CCDC66, IPO13, MUC5AC, CHN2, HELB, CLASP2, MARS2, KCTD19, GAS2, CSTF3, RSU1, FCRLB, ELK1, KEL, MCTP2, KIF26B, PPP1R11, RIT2, VPS45, SNPH, FITM1, CYP26A1, GPHB5, TANGO6, KIAA1549, TTLL1, XPO6, DIABLO, MYC, KRTDAP, WWC2, ZNF81, PGK2, TROAP, PPFIA1, JMJD1C, ADGRG1, NPHS2, AVPR2, TPCN2, HASPIN, ISL1, EDC4, METTL27, WBP2, CASK, CCDC174, REM2, SOX9, PRR14, PADI2, DMXL1, MCM4, TRABD2B, HYCC1, TBC1D3C, WAPL, NOD1, FAM90A22, GMCL2, TMEM221, ALPG, XIRP2, TMEM219, POU2F3, KLK3, PKN1, SNAPC1, LRRC40, LCK, PTCD2, UNC119, BCORL1, ADPRHL1, CSRNP2, TEX13D, OTOG, SPHK2, FAM186A, DLG2, FOXP2, ZNF540, GATA2, ATP7B, C1orf226, ARHGAP12, PHF20, ETV1, TEX26, BRWD3, TRIO, TFDP3, NUAK2, CRTC1, TSC22D1, DENND1C, OTUD7B, AP4B1, LNPEP, CAMKK1, LARP1B, BMS1, ULK1, PROSER3, CHST8, MACROD1, SCARA5, TMCC2, SLC35B1, NCAPD2, NRG1, SOX1, SYT3, EFCAB8, IFNL2, C2CD3, ADAM12, TANC2, CIC, RASSF8, DENND4C, KDM5A, TBC1D3I, CACNA1E, CCDC89, BRAP, GARIN5B, FLRT2, RASA1, EBF1, ZFHX3, SH3BP2, RELN, EIPR1, SESN1, MGA, ALDH3A1, DBX1, HMGXB4, SHOC2, PIEZO2, HUWE1, PRKCI, CXXC5, LSM14B, ARMC3, ZSWIM5, WDPCP, FGFR1, SLC2A13, GPRASP2, FNDC1, DDX23, MIER3, CDKN2AIP, EIF4ENIF1, MTX1, PIGO, MTAP, CCR9, MYO15B, ATG16L2, MKI67, SCAF8, ANK3, DISP2, WDR64, EPB41L3, DNAH8, ITGA10, IL27RA, TBC1D3E, TMBIM4, FGFR4, PGK1, LRRN4, MFSD11, SPIN2B, DIDO1, MNMIP1, XKR7, SORBS3, SLC35A2, TEX14, CNP, DDX20, ABCC6, RIN2, TET1, RBBP7, QSER1, LRRTM2, CHAF1A, SH3RF3, SPATS2, LCMT2, LEMD3, ADCY1, CELSR1, OPN1LW, SPATA31A1, PCDHGA1, ZIC5, KBTBD4, OTX1, REG1A, SEC23IP, MED1, GGPS1, TLK1, SLC6A3, TMPRSS11D, APOE, PEG3, LPO, BATF, DNAJB12, CDCA5, ZNF28, PINX1, TUBGCP6, TTLL13, LPIN2, LSP1, MYO9A, COG1, CDCA7L, DOK3, MED13, OSBP2, ADGRG4, CUZD1, ATAD2, SIK2, PTPRN, PLPPR3, TRAIP, SIPA1L2, SPIN4, LEPR, ARHGAP31, PER3, GALNT6, PODN, GCDH, TP53BP1, PCNX2, TOR1AIP2, SLC4A11, SPIDR, NCAN, UNC93B1, RBBP4, ACBD4, PTPN5, KIF18A, MC4R, JAKMIP1, TMEM14C, PAPSS2, SYNE2, IPO9, TPSD1, MSL1, PDCD11, GSR, CDK13, ATP6AP1, ZNF469, CEACAM5, COL6A6, MCM6, PRKAR1A, CHST3, OPN1MW, PTGR3, BSND, ZNF831, LRRC3C, MMS22L, KLHDC9, TSPOAP1, TTC39B, PRSS55, SHBG, NACA, C19orf38, DNAH10, CAPZB, RFX3, MON2, MIGA2, USP9Y, C2orf78, NUP188, SLC4A9, ZNF470, MRPL44, OVGP1, ITGA11, IGFN1, STAG1, MIB2, CLCA1, CST7, AP1B1, ERCC6L2, PIP5K1A, LRP2, FANCM, KIAA1614, TMCO4, MATCAP2, PRICKLE1, STK4, RUNDC3B, SLC27A3, EPB42, SRBD1, PKDREJ, ZSCAN1, FXR1, RPL35A, ZNF197, RHAG, ENTPD5, MMS19, SEMA4C, ZNF121, GLRX3, CAP2, C5AR1, LAG3, TRIM38, SLC30A9, HPS5, KIF21A, ADGRD2, MRPL52, SCNN1G, SYDE1, MICAL3, GREB1L, TRAF1, TAS1R1, PLGLB2, CAMTA2, C16orf96, ETV6, TLE1, GLI3, NUSAP1, PRKAR1B, NPHP3, DSPP, PLEKHM2, EHMT2, PCDHGA7, ARHGAP42, NYAP1, TPRN, ANKMY2, OPN1MW3, COX6B1, TSHZ1, CDC25C, TIGD1, DDX60L, CLOCK, KIAA1549L, FMO1, REPIN1, PCDH17, MTA1, TUBG1, UNC13D, USP9X, ZNF607, DNAH9, SYCP2, SPRY3, SIX5, BDP1, NCOR1, TMEM126B, DNAJB9, PBX4, FAM13B, BRSK1, NDST4, REXO1, KYAT3, ELP2, FGD5, GGT5, IFIT5, PPP1R21, DOCK6, BSN, SYNPO, CAMSAP3, GRK1, USF3, CPT2, LRRC28, THOP1, SMTNL2, NKX1-2, TBC1D3F, BOLL, HHATL, TRIB3, NOXO1, ZNF410, OS9, PRKAB1, LRCH3, CCDC188, CLASRP, FAM25A, IL40, TAPT1, IL18RAP, TRIM26, AKAP13, CFHR4, MTA3, EXD3, NIM1K, SH3D19, ALLC, TRIP13, EFCAB14, COG2, HIVEP1, DDX24, TBC1D3H, IPO5, BBS1, KANK1, PIBF1, DENND1B, SLC2A10, SUCNR1, ZNF532, UGGT2, JPH4, GRIP1, KCNH4, UAP1L1, MFN2, TOPAZ1, CYP2F1, C3AR1, SPATA6, PTGFRN, CLCA4, METTL17, SLC39A3, CRYBG3, RIMS4, EFCAB6, MROH2B, LAMC3, ESF1, ATL2, RUNX2, ST8SIA6, CDAN1, PLEKHG1, PABIR2, TGM3, BAZ1B, ARHGEF17, NAGLU, POLR2J, PCDHAC2, NASP, PIMREG, LRFN3, TRMT1, SETD2, PTK2, P2RY1, HSPA5, AMY1A, DBH, SPN, ARID1B, CORO6, RBM33, SLC5A10, KSR1, TSPAN9, CCDC196, GAMT, MPHOSPH9, AQP12B, CCNJL, INPP4A, ANKRD55, LY75, DOCK9, MICAL1, NSD2, WDR83, TRMT1L, BCAR1, DOCK10, PREPL, TBC1D3, PLEKHA7, MTMR3, CHSY3, PARD3B, SPAM1, OGN, SPTBN5, TUT4, NAV1, SLAMF8, LRRC8A, FBXW12, ABCA8, FAABTP, LILRB2, SLC12A7, ZNF468, AKR1C4, MATN4, MLLT1, F3, LRRC20, MAP4K5, RANBP17, HAUS6, ERBB4, GPR148, INO80, OTOA, POM121, PTPN23, DDIT3, LONP2, E2F8, CASR, SLC27A5, FAM25G, TMEM171, CSMD2, MSRB2, KIF18B, ZNF8, CAMSAP1, ANKRD18A, UQCR10, GHR, FSCN1, PTPRD, AFDN, NEIL1, DYRK4, PPP1R15A, PALMD, TRIM61, SPIN2A, SMPD3, PPP1R26, DISP1, RPL4, SLX9, TRAF3IP2, CNTNAP3B, PATE4, PMF1, VAC14, TDRD1, SLC22A1, BLTP3B, ELF3, JMY, ARID5B, LYN, KIAA1217, RASAL1, FNIP2, NOX5, DRD3, NCOR2, SLC30A5, TLR5, SGIP1, RIPOR1, ARAP1, NHS, SLC8B1, PSTPIP1, USP54, NKAPL, GPRIN3, DDX19B, LRRIQ4, ANKRD42, URB1, ZBTB4, BBS12, USHBP1, HPS3, MDC1, DGKK, H1-2, SLC17A2, PGLYRP2, MYRIP, PTPRR, NLRP6, FGD6, RASL12, CNTN5, TNIP1, CLCN5, CCNC, NCAPH, TRIM15, PCOLCE, ITGA5, CMTM5, PHIP, OSER1, KDM5C, RNF32, CMYA5, MECR, SKIC8, PCDHGA9, PER2, VNN1, TNK1, VCL, GUCA2B, BNIP5, GPAT4, C1orf146, ATP8A2, STARD9, NBEA, CCSAP, SNX1, ALPP, SELENOS, LRPAP1, SYTL2, AOAH, ZNF521, MICALL1, PAOX, PRXL2B, ANKS6, STOX2, MUC6, RABL6, ASXL1, MYOM1, FBXL17, SOWAHC, YTHDC2, ANTXR1, TMEM101, TMEM51, CFAP73, LDLR, NT5C2, SPINT2, PPP6R3, DPEP2, TBC1D30, LRRC7, OR52N5, F5, EIF5B, LRRK1, SHH, ARHGAP29, ZFP64, TMEM63C, CLIP2, SAMD9, PDE3B, EFEMP1, PDGFRB, CFHR3, MTM1, PDE4D, LAMB2, NF1, ITPR2, DALRD3, SYT6, OC90, SLC25A39, TMEM94, KDM2A, SNCAIP, RASGRP4, EEIG2, PFKFB2, ACACB, RRP12, CCDC14, DACH1, DMRT2, BRICD5, GARIN4, TNRC6C, TMEM59, DAAM1, CYP3A43, HUNK, YJEFN3, SCRIB, SERF1A, CBLL1, MARK2, KNOP1, ZMYND8, NCAPG, RP1, TAS2R1, WDR87, ASB16, NES, GUCY2C, CELSR3, ADAP1, PTPRN2, ATXN2, EEIG1, LAMB1, LRRC41, MYRF, CACNB1, FBRSL1, SDK2, PLEKHG2, SP1, LRRC74B, SLCO3A1, CDC42BPA, NAA30, TRPC7, HR, LTAP1, NCBP3, RASA4B, WDFY4, ASAP2, TLN2, FARP1, TOP1MT, NHSL1, THNSL1, STRIP1, CSTF2, MRI1, DAPK3, PIK3C2G, CHD8, NACC2, COQ5, CYP4V2, CRNKL1, TDRD9, MAGEB17, SMPD1, ZBTB9, DDT, DNAJC2, RRAD, SHANK2, B4GALNT4, CEP170, UBN1, RABGAP1L, VPS37B, CLIP1, MUC13, SSU72, MBD5, GPR139, GLI2, CLDND1, CHADL, PLEKHM1, SLC52A1, SCAP, PLCG2, CDK12, MED23, RBM20, REXO4, CD14, SEMA6A, ENO4, TRPM8, NAGA, PNISR, KIF6, FN1, WDR17, IMP3, FAM135A, SSC5D, ARHGAP23, TSLIG3C, AK9, TMEM25, PTGES3L-AARSD1, MYO7B, PANK2, SPATA2L, VPS13A, SPIN1, ARHGEF37, ADGRF4, APBA2, ABHD12B, HMCN1, PRRT1, IFNL3, KMT2A, SHOC1, PCDHGC4, PMS1, ZFYVE1, DNTT, PGAP3, ANAPC5, S100A4, YIPF4, MSLN, STPG2, GP1BA, GPR137B, ROBO1, TRIM24, NUP155, ACKR5, SAMD12, KDM3A, PROB1, MFHAS1, RPAIN, OR1E2, SLC6A1, PCDHA6, SCNN1D, EIF4A1, DENND4A, HOMER1, MUC15, ANKHD1, TBC1D3G, EDAR, WDR12, TCIRG1, WWTR1, STRIP2, PHKB, GPR153, ANK1, ADGRG7, ADAM23, FANCI, ZMIZ2, ARHGAP11B, BIRC6, PRDM15, RAB3IL1, ARVCF, MACROD2, MOB1A, ORC3, DLD, SLC12A9, ELMO1, ANXA2, CUX2, CALCOCO1, TLR8, KRT74, NEURL4, TDRD7, DDHD2, HACL1, HNF1B, HHIPL2, PGLS, TLE2, ADAMTS2, EPRS1, C6orf136, IL9R, DISP3, CLDN17, USP20, MTMR10, TRAK1, CCAR1, SLA2, TEKT3, NEDD9, H1-8, PPARGC1A, SLC2A4, LRP11, RAPGEF6, SMIM14, IRF2BP1, GJA8, TPO, NEXMIF, MAGED4, RANBP6, HERC6, ANKRD18B, SEMA6D, HLA-DQA2, ANKRD29, ATXN7L2, ZSWIM6, USO1, PLPPR5, CC2D2A, MARK3, MMP28, MNDA, MAPT, FRMD4B, OR6C2, ELF4, SLC60A2, ATG2A, MSH4, INTS7, PACS1, FHIP2B, C3orf49, PIAS3, GUCA1C, SMPD4, CRAMP1, PUM3, CDKN1C, SREK1, DSP, INSM2, SYTL4, SYTL3, IGFALS, ARF3, TLN1, ABCA5, ZFP41, AP5B1, ZNF490, C2CD2, DEDD, ASIC2, DSC3, KRABD3, UTP14A, SMG5, NAA35, FHOD3, TPSB2, ATP10A, GTF3A, TNC, C4orf46, PTPRS, ADAMTS3, SEZ6L, TMEM108, ZNF280D, NPAS1, TENM2, HOXB3, DVL3, PHF3, TRAM2, PDZRN4, ZNF331, CEP350, CACHD1, CROCC2, RAPH1, TMEM80, MEGF8, FAT3, POLDIP3, DOCK1, EHMT1, TUT1, FBXW7, ERVW-1, PKHD1, KCNB2, TAF1D, PLXND1, SYNE1, DYNC1H1, LCT, ZNF750, PCDHA9, GRB10, SHOX, OAS2, PRAM1, PLEKHA6, LCORL, TAOK2, SLC30A1, ARHGAP4, MYCBP2, CCDC47, PRX, FAT4, TRMT44, SULF2, VPS8, DNAJA4, ZNF559-ZNF177, DCHS1, PDE2A, GPR151, DLEC1, ADGRA2, MTSS1, MPP2, CRTAP, H2AB1, S100G, LRRC8E, ACAD9, WDR24, LHX4, WNK2, SYNE3, TMC8, TRPM6, SATB2, ITGB4, PPP1R12B, ZNF438, WBP11, ZC3H13, KCNK4, ARID5A, LYRM2, GMEB2, MINAR1, FLG, MAP3K11, PPRC1, ADAR, CACNG2, ZNF432, PREX1, SENP7, DYRK1B, DNAJC30, ARHGAP21, GLIS3, ANAPC1, NSUN4, SEC24B, SLIT1, ASIC1, TBC1D2, SIDT2, BCAS1, WSCD2, NEK8, GARIN1B, KDR, PUM2, EPHA6, GNAL, STT3A, VPS11, LUZP1, RTTN, RAP1GAP, UNCX, RAPGEF3, CEP95, CD109, CLPX, ITPR3, TEC, CENPF, FILIP1, FKBP10, COL10A1, NKTR, BRCA1, TBC1D3D, NAV2, VWA5B1, NKX6-3, TRIM10, APOB, KMT2D, MTA2, ZNF574, GART, ARPC2, BRCA2, CNTROB, SLAIN1, RASA4, USP51, DNAH2, JUN, FAM135B, RASIP1, TNRC18, OPN1MW2, SLC7A3, CKMT1A, FLNA, CHTF8, NSD1, MED17, LDHC, PILRA, DEUP1, SLC3A2, MLLT6, FKTN, TMEM125, BTBD18, SERPINB13, NLE1, MUC7, TMEM218, MLF2, TMPRSS9, CAPN11, MTPAP, ELL3, EEF1G, RALGAPA1, FLT4, ZFP36, PBRM1, NOLC1, CENPP, OR52L1, TRAPPC10, CAPN15, WDR97, PPFIA2, PRSS2, RBM4, POLR2F, FPGT-TNNI3K, DSG2, PCIF1, HEPACAM, ANAPC4, GEMIN5, RFX4, LPCAT3, KARS1, NOL8, HEY2, DCTN1, LTBP1, AAK1, CYP20A1, TNPO3, TAF6, PCNX4, ATF2, FGD2, ELOA, LAD1, TMC4, CLIP4, BACH2, TMEM214, PLAG1, EPG5, MBNL1, FSIP1, SPATA31D3, RTCB, TMEM132E, MBD6, WDR88, EPB41L1, CLCNKA, STRC, TNNI3K, CLSPN, COA8, VSIG2, POU2F2, MSGN1, SRCAP, DCST2, SLC2A12, BAG3, SLC9A8, ATOH1, CCDC183, RAP1GDS1, CPD, NUTM1, CEMIP, FIGNL1, OR52R1, DDN, NEK10, PCDHA8, FAM171B, C5AR2, SLC12A3, PODNL1, SEC31A, EIF4G3, USP31, BTBD9, IFI30, EIF2B2, FCER1G, PLCB3, OLIG2, SLC16A6, RNF180, ATAD2B, AMY2B, RAD51AP2, FRYL, SPATA31A6, SIRT1, PARM1, UHRF2, GATA3, HOXC9, UNC79, GUCY1A2, BICRAL, KMT2B, INSC, LGR5, SFSWAP, FCRL4, WDR45B, C20orf203, PLG, CCNT1, YIF1A, CFAP61, SDE2, TIPE2, ABCA13, RFX1, TONSL, MFNG, ZSCAN32, SERPINB1, CYP8B1, TRPC6, NALCN, ROBO4, SCN10A, VPS13D, ABCC3, WASHC5, MEGF9, COL17A1, VGLL4, CDX1, BCAS3, NLGN2, CNTN1, PPFIA4, UTP15, NPAT, SPEN, RPAP1, CFAP54, SYNE4, KRTCAP3, KLF6, PARD3, MXRA5, PDE4DIP, BUB3, ATP5F1E, GAK, PRKAR2B, SCAF4, MUC3B, GABRA6, ACY1, TCEA2, ITSN1, CARS1, MAGIX, ARRDC5, CLIP3, TANC1, FER1L5, KCTD18, LPCAT4, CWC27, ARFGEF2, ZNF576, AP1M2, UBAP2L, FARP2, AMER2, FIZ1, ERC2, GZF1, METTL25B, POLR2J3, UPF2, ZC3H12C, STAU1, AKT2, BAG2, AMBRA1, SMAP1, L3HYPDH, TC2N, EIF2AK4, PRRX1, TELO2, PDGFD, BMPR2, GALNT5, KIF22, ST6GALNAC4, CCL26, LRFN5, MAGI1, SUMF2, CNBD1, BAZ2A, LOC400499, PUM1, TMED3, SPAG11B, PYGM, UBR4, TBC1D3K, EIF4G1, OGG1, PALM2AKAP2, TFEC, CRKL, SPICE1, SHISA6, GPSM3, NLRP1, SUGP2, MAGED4B, URB2, NFE2L3, TECR, USB1, IFNL1, OR1I1, IL1R2, FAM193A, VAX2, PRKCH, SV2C, CAPZA3, TRPC1, IGSF10, PCDHGA11, CSF1, CCDC177, USP11, ATP13A2, MAP4K2, SALL4, UBAC2, CTSC, TOR1AIP1, RNF31, ARHGAP32, CABLES1, DHODH, WDR26, ARHGAP5, ARHGEF5, RRP1B, VASH2, LSM11, MAGEB16, SAMD7, EPS8, TUBGCP5, PHLDB1, CDK14, TGM7, MAML1, SH3BP5, STAG3, GABPB1, ASRGL1, HTRA1, NLRC5, UNC45B, FAM25C, ZNF575, PARL, PRUNE2, TRRAP, FOXO4, DYM, PCDHGA3, ACSBG2, SSH1, LIN28B, HSPB9, SDR39U1, HLA-C, KMT5B, HIF1AN, MRPL18, GOLGA3, PCDHGA12, EIF3C, CCDC141, C6orf132, STAT6, C9orf43, NCKIPSD, ABL1, PRR36, GOLGA8A, FHDC1, LRRC47, NAIF1, ETFA, AFG3L2, ZNF302, ARHGEF1, CHD7, HAX1, CAST, RETSAT, SLC9A5, ZNF777, LRIT2, PER1, ZBP1, MPI, OMD, TNS2, EXOSC4, FARSB, MOCS1, STBD1, KDM3B, NUFIP2, ECE1, AMFR, BRIP1, COL4A5, FNIP1, P2RY2, MAP9, BLTP1, PGRMC2, GRM6, PCDHGA2, CHRNB2, DNAH12, XRCC3, AJAP1, CDH1, RIPOR2, SYNPO2L, ABCC5, KRT72, FAM174A, PARD6G, CUL5, DGLUCY, CCDC186, EXPH5, FANCD2, DYNC2H1, PRKCA, CAPRIN2, GPR39, ZMYM4, GPAT2, HMBOX1, MINK1, IDH3G, GDF5, GUCY2F, NEB, SLC22A31, SYVN1, IL1RAPL1, TPSAB1, DIO2, EPS15L1, TUBG2, THRB, SP9, KANSL3, C1orf167, GAB3, KIF1C, P2RY14, ADAM10, CHMP4A, PCDHGA6, FLT1, HGS, RUBCN, SHCBP1L, OR9A4, C6orf15, OSMR, MAMLD1, NDUFA13, SRRM2, HEATR5B, NDE1, LACRT, MAPK10, ARMCX4, C8orf76, SLC2A1, FSD1L, RNPS1, LRIG3, BPIFB1, DDX21, TMEM87A, SLC30A3, NCOA1, NAA16, NUP210, GPATCH8, CLASP1, HMGXB3, ST13, RESF1, TECTA, GUCY1B1, PFKFB3, AFF4, DPP3, FSCN2, DCLRE1B, CENPI, NACAD, TTN, PHF20L1, SLC16A2, NT5C1B, CBLC, SLC20A1, LRP10, NCOA2, SYN3, FNDC3A, PPP1R15B, ZGRF1, INPP5J, RBFOX3, BIVM, MARCKS, TARBP1, SKIL, SEPSECS, CNTNAP3, LRIG2, ZDHHC18, RGS5, UTP20, DMBT1, MRPL32, SLCO4A1, KDM5D, SUOX, HTT, SORBS2, NPHS1, BMPER, INVS, DCAF1, PTK7, KCNJ11, ABCB11, EXOSC7, KCNQ2, MEOX1, FHAD1, CLINT1, EPHA4, TIMD4, CACNA1G, TMEM177, SPATA31G1, MAP4K3, ENPP1, MKX, SLC3A1, MAN1A1, CALHM1, TNFRSF19, LAMA4, FAM111B, DNAJC17, ARGFX, COL27A1, SELENOP, AP1G1, CPNE6, GREB1, HERC5, POLQ, C11orf87, ELMO2, GBX2, CNOT1, CA5B, MPC1L, HSP90AA1, SAMD14, HYDIN, GRIN2D, PROM1, USP30, SH3PXD2A, GC, ZNF692, KNL1, POC5, NFAT5, LEUTX, AKT1, SETDB1, ZNF385B, PKD1L1, NAF1, KCNN3, SCARF2, KIAA1671, SPATA24, PRIM1, SLC17A5, PDE4B, MUC16, ZHX1-C8orf76, TTLL9, ACTR6, GRHL3, TRPS1, NKD1, CKAP5, HERC1, EME1, TRIP4, AMY2A, SACK1D, OTOF, TTLL11, SYNM, POLR2J2, ARHGEF28, ACD, LRMDA, SLC4A3, DCDC1, GRM8, SBF2, NIPBL, ST3GAL6, GOLGA4, HTR6, SEC16A, MAP3K4, NCKAP5L, PCDHGA10, APC2, CCT2, TNR, IPO11, C10orf88, SLC22A5, MUC22, ANK2, PAX8, NR1D1, CARD6, MUC5B, ITSN2, AP1G2, YAP1, AKAP8, AHDC1, NCK2, KIAA2012, ERMAP, PRKAG2, FOXB1, CYLD, PDCD5, DLG5, DCP1B, FMN2, CFAP44, DLGAP4, STMN4, BAIAP2, MUC12, MCM9, ABCC2, BTK, RXFP1, PABIR1

Column: 41598_2017_5960_MOESM5_ESM.xlsx-Supplementary_Table_5-Unnamed_202
Caption: (PKSP) search to identify novel putative substrates of these kinases. The resulting search produced 1234**5**  Supplementary Table 5
Genes (13): STK26, RHOA, STK25, STK38L, ZC2HC1C, PPP1R14B, FGF12, ASH1L, PPP1R14C, STK24, STK38, RHOC, SUN2

Column: 41598_2017_5960_MOESM5_ESM.xlsx-Supplementary_Table_5-Unnamed_203
Caption: (PKSP) search to identify novel putative substrates of these kinases. The resulting search produced 1234**5**  Supplementary Table 5
Genes (150): MAB21L1, SLC25A17, SEMA7A, SNTA1, BPTF, FBLN1, SLC25A5, BTBD2, TNPO2, SDHB, S1PR1, RFX7, HECW2, KDM2B, LIMK2, MAPK13, SMIM10L2B, NXF2, FOXP1, PIK3CB, CNST, GAA, EZR, CEP126, PXK, GP5, MAB21L2, WDR48, TMEM232, STRC, BTBD7, LKAAEAR1, CFAP52, PROCA1, PERM1, OPN4, ALKBH2, NIT2, MYO5C, ABCC3, USP17L7, CLPS, SLC22A7, FBXO5, TPR, SLC24A2, MED13L, PLAC9, PLEC, XRRA1, BZW2, PHLPP1, RDX, PWWP2A, SMIM10L2A, HERC3, SLC37A3, SH3KBP1, EP300, YIPF1, STRN4, MSN, CEBPZ, RYR2, TNPO1, MARCKS, STON1-GTF2A1L, KIT, LCP1, SNAPC1, ITPKB, ZBTB35, PCDH19, TOE1, ZNF106, CDCA7L, ST8SIA1, SYNJ2, ATAD2B, PPP1R14C, IGSF6, JAK1, USP17L8, USP17L2, GABBR2, PDCD10, USP17L1, DGKI, PTPRB, RYR3, BRWD1, GNL1, DPYSL4, COBL, RAB11FIP1, ABCA4, MCM3, ACBD4, CYP4B1, ZFC3H1, MTMR14, SI, ESPN, L2HGDH, SNRPB, HCN4, MAP3K2, TRAF6, TRPV6, DNTTIP2, CCN4, THADA, AMPD3, SLC9A2, STOML2, APLF, SLK, HERC2, ZAN, ANKRD50, KARS1, VSTM4, PARP2, GTF2A1L, TLR7, GRIN3B, LCA5L, USP17L3, SIK2, TJP1, CARMIL2, ZIK1, PPP1R14B, ANKRD6, OR51E1, ADAMTSL3, ANKRD11, FRAS1, SNRPN, ZFHX3, FAM193A, WDR3, TMEM131L, PRR11, LIMK1, TTN, FSIP2, NXF2B, NUP62, USP17L4

Column: 41598_2017_5960_MOESM5_ESM.xlsx-Supplementary_Table_5-Unnamed_204
Caption: (PKSP) search to identify novel putative substrates of these kinases. The resulting search produced 1234**5**  Supplementary Table 5
Genes (954): MAP3K10, SHISA8, IQSEC3, KDM4D, KIAA1217, NKX1-2, DOCK3, ROBO1, SPATA31H1, MUC5B, ALS2CL, COL4A1, PNPLA1, STK11IP, XIRP2, ZNF263, WDHD1, AKAP13, MED14, FNBP1L, NCCRP1, CUL9, COBL, ATF5, TULP4, PAX8, ADGRG1, VILL, OSBPL9, HCLS1, PCDHB7, NRXN1, TLK1, ETV1, ITLN1, EIF3F, TNFAIP3, TNFRSF1A, KASH5, RTN4RL1, HSPG2, CCL19, CTTNBP2NL, MAF1, WIPF3, NALF1, SPIB, E2F2, TCTN1, AVPR2, SLC52A3, SLC2A4RG, SPEG, EIF4G1, PTPRB, BTBD1, BRAF, KRTAP4-16, PSD4, ESPN, SOAT2, NBEAL2, FAM149B1, CCDC40, PTPRG, TPCN2, RASGEF1B, PDE4DIP, MAP1B, PPP1R10, HUWE1, TSLIG2, JAZF1, FAM193B, FBXL19, CABYR, TTBK2, PAK5, ZNF703, SHROOM3, NR4A2, EIF4EBP2, INCENP, TCOF1, ENTREP1, NFIC, TIGIT, ARHGAP31, ZIC1, NT5C1B, CMTR1, WASF2, ASPDH, LIN37, PLCH2, CENPA, TNNI1, NUP214, SDC3, NUTM2E, ARMH3, MCM9, TRIM37, ARHGAP44, COG5, ACR, CLEC11A, PLEKHG5, CUX2, TRIO, PHC1, LPIN3, TRIM33, TMEM245, ANKRD31, KMT2A, BICD2, WSB2, TLE2, KLF4, NPNT, DUSP7, ZNF827, NOTCH1, LILRB5, RAB11FIP1, PPP2R5D, CARMIL1, SUSD3, SLX4, CCDC116, DSE, SLC6A12, ZNF143, LRRK1, HLX, FOXI1, DCTPP1, PRPF40B, DIPK2B, NHSL3, ACD, TBC1D9, RNPC3, ECI2, DGKK, CPNE6, POLR2M, ZFP36L2, P3H3, CELF4, COL27A1, CALCOCO1, CBLB, RARRES1, TEKTIP1, EPC2, PPP1R15B, FZR1, SYNPO2L, RNF182, SNCAIP, SPATA31A7, NFATC4, DENND4B, HSPA12B, EYS, BRWD3, LIG1, MRPL21, KMT2D, HOXD9, ACCS, ERMAP, TTBK1, TRPC3, SETD1B, CCDC39, ARHGEF38, SLC30A3, GUCY1B1, ADAMTS10, MUC3A, CUX1, ENTREP3, TARS3, ACP7, GPHN, CDCP2, ZCCHC2, PPP2R2B, MGAM2, MGA, NCKAP5L, TMEM266, BLTP1, MYO18A, C1orf35, NDUFS6, NCOA7, SEC16A, PDXDC1, TOMM40, AGRN, FOXB1, CABIN1, SHANK3, DROSHA, BACH2, CORO7-PAM16, TAPBP, ABCG5, CACNA1B, MNT, LSM11, SORBS1, STAC2, RERE, RBM22, ZNF335, THPO, BTBD9, CLIP3, STPG2, GORASP2, RCOR3, NBR1, COL18A1, EFR3B, ASXL1, TTC28, TMEM59, LYST, CIPC, SLAIN2, PODXL, DUSP8, TNS1, RUBCNL, SLC11A1, PRG4, PPP1R37, NEDD4, ARHGAP33, GP1BA, MACO1, TRAPPC9, NCAN, MMP14, REG3G, SALL1, SSTR1, C2CD2L, FAM117B, SPATA31A1, CAMSAP3, SPEM1, MCTP1, SYN2, POU2F1, SPATA31D4, SCAF1, CEBPD, INO80E, EPS8, CREB3L1, RIPOR1, SCML4, ARID4B, CACNA1G, CEBPA, VPS51, ERC1, TMEM200B, SLA2, COL4A3, ASH1L, FBXO42, NUP155, ZMYM1, POU4F2, LRRC26, VWA5B2, INHA, SOS1, DOP1B, NCAPH2, DCLK1, UBALD1, POLR2F, DCAF15, BRWD1, PHF12, CXXC4, VWC2, SLC4A11, ZBTB7B, POM121C, NUMB, TNKS, INPPL1, STRC, MIER1, PPDPF, THAP4, HOXD3, TBX3, TRIM55, TESMIN, FARP2, ADGRG4, GAS2L2, RP1L1, HMCN2, PCDHB5, MYO18B, ARMC5, POLA2, BAHCC1, CACNB3, FOXF2, KAT6B, DNASE1L2, TASOR2, TCF3, PPARGC1A, SIGLEC6, PARD3B, BRSK1, MLXIPL, ZFHX4, LMNB2, ANKHD1, SYNGAP1, LMTK1, PGGHG, TSNARE1, FOXK1, SP8, CBLN4, PLEKHO1, PYM1, HEPACAM2, DIDO1, CRIP3, PI4KA, ZBTB32, AKT1S1, KMT2C, PCED1A, RARG, CCDC175, HERC1, NHEJ1, TMEFF1, CHRNA2, SHANK1, RPUSD1, ZNF574, CPEB2, FBLN1, FBRS, SYMPK, SOX1, PPIP5K2, ATXN7L1, SCN2B, AKIP1, GTF2IRD1, XKR7, ARHGEF15, FAM227B, TTI1, EIF4EBP1, FHIP1B, SRRM2, NKAPL, CHERP, HEYL, NPAS3, IRX4, DPAGT1, SREBF1, FCHSD1, NUTM2B, ARHGEF40, TAF6, MYPOP, EN1, MAN2A2, GLCCI1, SLC1A4, ZBTB46, GPR143, LGI4, DENND2B, PRRG3, IPCEF1, CYB561D2, ETV3, CD79B, EVC, STBD1, MED15, EZHIP, CHAMP1, ADAM19, C1orf159, TMEM94, LAMC3, KANK2, TBX18, SLC25A43, MPO, ZRANB2, APC, MME, PLEKHG4, DCLK2, EPC1, PPDPFL, LMTK3, MAP1A, MOSPD3, RIMBP2, FBXL16, SPEF2, HS3ST4, PLEKHA4, MUC4, SMPD4, PRKAA2, TRPC1, PRRT4, SPOP, FCHO2, PKN3, RABGAP1L, DYRK1B, PUSL1, ZEB2, SUCO, KLF13, HSPB1, DCAF5, HIVEP2, SGCZ, CNTROB, CD99, CSPG4, CASP8, CCNB1IP1, ISM2, ARHGAP4, SLCO5A1, C20orf204, SRRM1, UBAP2, BCL11A, CTRL, CBFA2T3, RSPH4A, CTDSPL2, DLAT, ZSWIM8, MYO1F, CCDC141, MTF1, ANTXR1, MLLT6, PER1, PARP4, CHIC1, MATCAP1, EP400, HNF1A, PTOV1, CORO7, QSER1, CPEB4, BZW2, TNXB, NUTM2D, CIC, OR51A4, CHTF8, PLEKHG3, TCERG1, TMEM79, WWC1, SEMA3G, NEK11, PRDM15, KIF1A, CNOT12, NODAL, RPRD2, MFN1, MAFA, NACA, TEAD4, GPR83, SNRPC, FAM13C, KIF26B, BARD1, IL2RB, MPRIP, KIAA0825, ZFHX3, TPRX1, DEPTOR, ESYT1, FRY, SMTN, INTS12, FGD5, RAPH1, MAST4, GTF3A, RNF44, NFKB2, NRDE2, FCHSD2, MAML2, DGKZ, CDC23, MCPH1, TNFRSF1B, TGFB1, DLG1, ATG13, RARA, UBE4B, ABCA2, OSMR, NAV1, PLPP6, COA8, MICALL1, PPP1R15A, WWC3, LCORL, LAMB1, NEURL1B, PBX4, FGFR4, FAM89A, PPP1R16A, DVL1, KLHL1, ARID5A, DCHS1, KMT2B, ZNF503, PLA2G3, MMP19, POM121, PKN1, NKX6-1, WNK1, GARRE1, MKI67, HOXA11, CSTPP1, KLRG2, SLC38A8, TMEM259, NR6A1, ANKRD17, DOT1L, CD68, RNF166, LOC400499, PALLD, COL14A1, NEURL1, TPRN, SRRM4, TSHZ1, COG7, THBD, PLEKHA5, RAD51B, C9, RANBP10, ICE1, PBRM1, PCDHB10, TCF12, SPATA31D3, PDE12, NR1D1, GABRE, CCSER1, TYRO3, PPM1J, SELENOS, PCDHB3, YTHDC2, LURAP1L, KLHL40, PDZD7, PBX2, TBC1D4, STARD9, EPS8L3, KRABD3, TSPOAP1, DYNC1LI1, SPATA31C1, ARHGAP20, ASIC3, MUC12, MTCL1, PXK, INHBB, TESK1, BSN, BEGAIN, PLD1, C3orf22, GLIS1, DRD4, ERVW-1, NUTM2A, DDIT4, CEP126, TRIOBP, SMYD4, TOP2A, IRS2, TMEM108, MED13L, LHX6, MUC16, CACNA1I, NAV2, C2CD3, STRN, GRB10, GAS2, RUSC1, TEAD2, PLEKHA7, TMPRSS6, JCAD, MUC17, IRS1, SLFNL1, GRID2IP, KIAA2013, MYO16, UBR5, SPTBN1, RALGAPA1, BAZ2B, ZC3H13, CPOX, SLC25A3, ERVFRD-1, HACD1, PRAG1, GBF1, ARFGEF2, SLC15A3, DISP2, DYNLRB2, YLPM1, MYPN, ITGB4, OTOF, RLIM, ZSWIM5, CHD3, PPP2R3A, BAIAP2L1, ARHGAP45, MTSS2, SRM, SCNN1D, MLIP, ANO8, PRR14, NR4A3, CDT1, SH2B3, MUC6, TERT, NINJ1, ZNF414, LRIT3, TRABD2B, MTX1, KANK4, BICC1, CBARP, ADGRD1, SPATA31D1, GGN, USPL1, SPATA31A6, PRR36, HPS4, CFAP97, ADRA1B, ARHGEF4, USP31, PHF21B, RARB, RASSF7, PAF1, MATK, TBC1D25, TEX44, MAST3, EPDR1, PTPRJ, CDK14, ZMYM3, NSD1, CAMTA2, UBXN4, RHCG, DOC2B, WDR47, TOX4, MSI1, DPYSL5, PCYT1B, FCHO1, EVA1B, PRR7, SPECC1L, TICAM1, MTNR1B, JMY, PHC3, SNX19, YJU2B, SIK2, MAST2, FOXC1, POLA1, PPP1R12A, SRCAP, RFLNA, PRDM2, GIPR, EFR3A, USF3, TMEM74B, PDE4A, TTLL11, PCDHB9, GYS2, CEP131, RBSN, MUC2, SPATA31A3, SSRP1, ARHGAP10, RBM27, IRAK1, USP21, OR51A2, KHDC4, NOBOX, RNASET2, PROB1, LPA, RNF167, ZNF488, RGL2, DENND4C, PODNL1, ESRRB, TAF4, CSNK2A3, GID4, SRCIN1, CRYBG2, MMP17, CPLANE1, PPP2R5B, NPHP4, ANKHD1-EIF4EBP3, ARHGEF17, MTM1, VAX1, AKAP3, ZC3H4, MCHR1, ITGA5, SIPA1, HADH, RNF220, SMG5, HECTD4, ANTXRL, UNC13B, UTY, LATS1, TSHZ3, PPARD, NCOA3, CHEK2, SLC35G4, RCSD1, ZFHX2, BCL2L12, IFITM10, SETD5, BCL10, ZC3H3, ZNF536, KCNG1, RUSC2, ZEB1, ZBTB2, BFSP2, NKX1-1, BRPF3, ZC3H18, WWC2, PIAS3, ZMYND15, NKG7, FERMT3, TCF4, CELF1, CNOT4, KRT15, MICAL3, PCDH11Y, SOBP, PRDM1, MPDZ, PRKAB1, MAP4K2, NHSL1, RBKS, GLI4, ROBO4, CHRNA3, DHRSX, TEPSIN, KDR, MEIS1, CSNK2A1, TENT4A, NKX2-4, KCTD8, NES, TNS2, USP1, MAP3K21, VIPR1, DENND2A, RNF225, LTBP2, UBAP1L, RTL8C, TTN, ARID1B, SLC10A4, SPATA31E1, KRABD2, MAST1, HCN4, UNC13A, KISS1, PRKAB2, RNPS1, CTF1, SETD2, DUSP10, TTC9B, ZBTB4, OXR1, CRACD, TRAK1, IL4I1, ZZEF1, CCDC142, ZFP36, TRAPPC12, FBF1, TMEM239, LMOD2, TTC39A, AGAP2, COP1, SKIDA1, DNM3, PHRF1, PTGDS, CEBPB, SMCHD1, E2F1, SPATA31A5, DUS3L, PANK2, DLL3, SLC23A3, SCRIB, C2orf81, C4orf46, ACBD3, CDH19, EIF4ENIF1, POU2F3, GPR156, NCOR2, HHEX, SPATA31C2, ZIC5, CLMN, GRM1, AUP1, NXF1, HLA-B, FANCG, ELK1, NPAS2, MAGEC1, SLC35B2, IARS1, OXER1, AHCTF1, TMEM209, EVI5, PROSER3, ADAMTS7, CNGB1, DLGAP1, CCDC88C, ARAP1, SNX11, ATXN7, CILP2, DOK3, KMT2E, SP7, HAX1, FMNL1, HK3, DNMT1, IRS4, EPB41L3, ADAR, ZFPM1, PEF1, PCDHB4

Column: 41598_2017_5960_MOESM5_ESM.xlsx-Supplementary_Table_5-Unnamed_207
Caption: (PKSP) search to identify novel putative substrates of these kinases. The resulting search produced 1234**5**  Supplementary Table 5
Genes (5): CDK11A, CDK11B, CDK3, CDK2, CDK1

Column: 41598_2017_5960_MOESM5_ESM.xlsx-Supplementary_Table_5-Unnamed_209
Caption: (PKSP) search to identify novel putative substrates of these kinases. The resulting search produced 1234**5**  Supplementary Table 5
Genes (26): BRSK1, ZNF735, BEAN1, GPC5, NUAK1, STK38L, SLC25A18, HDAC4, RPS6KA2, COL14A1, COQ6, NUAK2, TTC21B, TMEM117, SCN1A, NT5C1B, RAB3IP, DOT1L, ARHGAP17, YAP1, BRSK2, BMPR1B, NEK2, HDAC7, DPEP3, KRT15

Column: 41598_2017_5960_MOESM5_ESM.xlsx-Supplementary_Table_5-Unnamed_211
Caption: (PKSP) search to identify novel putative substrates of these kinases. The resulting search produced 1234**5**  Supplementary Table 5
Genes (6): RFLNA, BLM, PCDHGB1, CDC25A, MSGN1, CIMAP2
